Gene lists read by software from the paper's tables and supplementary files (Rummagene). Names were converted to human gene symbols, whatever the organism studied; row order is not kept.

Genes (12): AMH, DGAT1, GFRA4, INSR, IRF8, PDGFB, PRLR, SFRP4, SH3BP5L, SLA2, TPT1, TRHR
Column: v1.xml-Table_1-Gene

Paper: PMC9485293
